Paper: PMC9436029
Gene lists read by software from the paper's tables and supplementary files (Rummagene). Names were converted to human gene symbols, whatever the organism studied; row order is not kept.

Column: Table_1.xlsx-Table_S2-Unnamed_2
Caption: we identified 52 abundant sRNA sequences in LDEVs purified from the supernatants of WCFS1 (**Supplementary Table 1**)  Click here for additional data file
Genes (1692): SEC22B, ZBED11, MYH11, RAB3D, GAREM1, CALML4, XIRP2, USP28, AQP8, SENP6, TRIM42, MICOS10, KMT2C, NATD1, CDH18, NME9, SBNO1, ADCY7, ZNRF1, SDHAF3, GNL3L, ETFDH, ATP6V1H, ACTR3C, GLIS3, SIGLECL1, FLT1, SBF2, ZNF233, PLEKHM3, KNL1, ZNF850, ATXN1L, PRIMPOL, FCGR1A, FAM135B, ALG1, PDE7A, DHX29, NBEA, TMEFF2, BNC2, PAK3, DMGDH, CNGB3, PTPRO, KCNK15, STK33, SPPL3, TRIM49D2, AKAP11, PBRM1, PHF5A, AMMECR1L, DPY19L3, UNC45A, KIFAP3, PTPRU, PIK3R1, BRS3, DMKN, NTMT2, NDST3, ARSD, KCNH7, PIK3CB, MPV17, RABGEF1, OVOL1, FRMPD1, IFNAR1, SLC25A26, ABTB1, RBM11, IL11RA, SCD5, CHD9, AADAC, IRF6, XCR1, ROCK1, CDS1, MDGA2, USF3, NDFIP1, PWWP2A, CYRIB, NAV1, ASPA, SALL4, LPGAT1, CDR2, ELOVL6, HOXC9, GPRASP1, AGBL4, DCC, ADCYAP1R1, SMCR8, AMER1, STK17B, NECTIN3, ZDHHC15, SAYSD1, IL2, CAGE1, MRS2, HDC, DNAH5, SLC34A2, MARCHF1, ATP6V1B2, PCF11, ZNF791, SEC13, EPAS1, CALHM5, TRAPPC10, DCUN1D4, VTI1A, KMO, ADAMTSL2, DNMT1, GBP2, OGDH, PHC2, MYBL1, PCDH10, HARBI1, ELOC, PANK1, SLC25A28, ACSL6, PRAMEF25, PHF7, SH3RF1, NKAIN3, ZNF821, ORC5, PPP2R2B, MROH2B, MVB12A, STX3, NOS1, GPATCH2L, ZNF526, CHD1L, P2RY1, SAMD8, CCDC62, PRAMEF4, PREP, ITIH5, CDCP1, CYB561A3, GPC3, NLGN4Y, ZNF668, NETO1, FAH, PYROXD1, SLC35A3, ZNF354C, FBXO22, SHPRH, EEA1, TMEM161B, SLC7A2, PPP1R9A, PHF20, TRIM49B, LCORL, CDCA7, CLEC2D, NCOA2, CES2, ADGRG2, ZC3H14, IFNAR2, DNAJC22, KTN1, ABCA13, NECTIN4, KLC4, ARFGEF3, DCLRE1B, NLRP3, LSM12, VWA1, CDC42BPA, SHQ1, VPS53, RC3H2, SPTBN1, CD47, BBX, SNTG2, JMY, KEL, PIK3C2B, MIER1, CNTN3, DST, SCUBE1, RGS5, LCA5L, UTRN, TAF2, PDE12, ROBO2, NCK1, SMG7, CALN1, STAC2, CACHD1, PPP2R1B, STON2, DIRAS2, PRAMEF11, STOX2, BRINP2, NCBP3, GYPE, EFCAB5, MRPS34, L1CAM, LYSMD1, SHANK1, VAV3, STK32A, ITPR2, INTS9, AREL1, PRRG4, MAPRE2, EREG, ATM, CCNG2, HNRNPDL, G6PC3, ST7L, IL17RD, STEAP3, NEMP2, USP6NL, PLXNA4, POTEC, TET2, NAA50, SPTLC3, CDKN2AIP, ETNK1, KIF20A, RBBP4, TMEM223, PNISR, CCDC121, ZNF493, NOP9, SMARCA2, SPECC1, EGF, BDP1, SLC9C1, RAD50, CORO2A, ST13, KBTBD2, KCNC2, WASHC1, NOL10, CACNA2D1, FCGR3B, UFC1, ANKS1B, LAMA2, SYNE1, STK17A, PCDH9, ZC3H12C, AKAP5, ARHGAP20, OTUD1, GDA, ACTR3, RNASE9, ASCC3, PRAMEF26, CLIP4, MYPN, ASH1L, PLCB4, ARL3, SSR3, MTHFD1L, RNGTT, FOXN3, ZMYM3, SGK1, PEX5L, SYTL3, WSCD1, GMNC, ALDH1A2, C8orf48, UBASH3B, CNTN6, ZNF638, NIPAL1, CORO1C, ODAD1, PFKFB2, SLC25A41, TREM1, SKIC2, KMT2E, ATRX, APOL6, TCEA3, CRABP2, TNFSF13B, EFHD1, GPR161, GRK1, TMEM225, MCPH1, UFL1, DNAH10, ZBBX, CYP4F12, HECTD3, AFF2, RTL10, ZNF346, SYNE2, PKD1L2, ZNRF2, OPA1, MFAP3L, MAP3K1, BLID, CYP2J2, HOXA3, MAPDA, NUDT4B, FLRT2, WDFY2, SPATA21, ARSG, DGKE, PNLIPRP2, ITCH, MXD1, NRK, FAM110B, DCP2, LRBA, ADAMTS19, LRRN4CL, CTR9, MALRD1, BAZ2A, AKAP7, CCNL2, IRF4, EYA3, ZFAT, USP22, AMPD1, GSTT2, LRRC28, ANAPC5, ABHD5, RBFOX2, SUMO1, LARGE2, BIRC6, BBS7, TRIM14, CMYA5, SLAMF8, HDAC11, TTC27, HPS5, SRGAP1, IGFL3, PUM2, SLC30A7, SFXN4, AMACR, LRRC27, GPCPD1, NTAQ1, BRDT, CFLAR, SHOC1, NEFL, STRAP, UBR3, DIDO1, SAMD7, ZNF569, ZFX, P2RX3, BAG4, SLC30A8, PRR15L, CPED1, TPST1, GTF2IRD2, ZNF804A, MTURN, BCAR3, TPCN2, TONSL, ARFGEF2, CCDC18, ANKIB1, ELAVL4, MUC19, ATF2, ZNF829, PRKAA1, CTBP1, ERICH1, KLHL31, ZNF429, GRM3, RUNX1T1, APLP2, IDH3A, PDE4DIP, ZNF365, USP15, CCPG1, ZNF814, KCTD16, CCDC170, NEDD1, CUL1, PTAR1, STMP1, USP12, SRSF10, FUT9, DYNC1I2, APC2, OXTR, CAVIN2, CASP1, TTLL7, ERMARD, UNC13B, KMT5A, TLL1, GCSH, MAPK4, SEC23IP, CAP1, HAPLN2, TMEM72, NIPBL, ADRA1A, TP53BP1, ANXA9, DMXL2, AFAP1L1, NFASC, FECH, HYDIN, PHKB, FREM2, OPN1MW2, BTF3L4, ABCF3, PDCD2, NICN1, ADARB1, ANK2, GHDC, DIP2C, RSL1D1, BCLAF1, CREB3L3, LPAR1, PRXL2A, COL4A6, GCC1, EPC1, FRY, ASXL2, ADAM30, ETS1, CPSF6, BDKRB2, TOMM20L, ZCCHC18, ZBTB26, CCSER1, BST1, TMED7, TMEM150B, RGS12, OR6C76, VEZT, CYLD, MYLK4, PARP9, SMYD3, DGKK, TMEM232, GSS, PCARE, VDAC2, RREB1, SIX5, NFATC3, RAB8B, LY75, TP53INP2, PRKAR2A, HERC5, CTIF, POLRMT, RGS6, UBFD1, CYP51A1, SYNPO2L, DPY19L4, FSIP2, SLK, ESPN, SDCCAG8, LRRC19, SNRK, PLXNA3, TENM1, UVRAG, GSTT2B, PGM3, LRRC49, HACE1, ITPRIPL2, ZNF251, CYTH3, GALNT15, TMEM196, MCTP1, SERPINA1, SERPINE3, TMEM47, PRCP, GAB1, SORBS1, INTS7, UBE2E3, ALPI, TMPRSS11B, ZNF836, PCDH12, PIP5K1B, ARHGEF38, ALDH1A3, RSBN1, ARHGEF5, AFF1, ABHD12, TNRC6C, MARCHF5, POTEE, MTNR1B, HELQ, ZDHHC14, RSPO3, CDYL2, NAALADL2, ANKRD36B, URB2, ERBIN, PKHD1L1, SLCO5A1, WBP1L, INTS6, RAB11A, GBP6, ARID4B, STX11, ZBTB12, TLR10, ACVR2B, ADPGK, SOCS6, OR4C15, DEFB119, SLC4A7, PML, XG, DYNC1I1, ZMYND19, DSC2, ASH2L, PEX14, TRIM48, KLHL41, MAGI2, RAE1, OTOA, TRPC5OS, C19orf47, ZNF322, MSANTD2, CCDC186, TRIL, EYA1, POLG2, CHML, YIPF7, UPF2, EXOC5, DLC1, SLITRK5, UBA5, RIMKLA, PPP1R14C, NRSN1, MIPOL1, SMIM23, TRHDE, GPR153, FOLH1, MAN1A2, UHMK1, FRMPD3, ZNF292, IL12A, PLAGL2, TTBK2, MICAL2, NIN, CLMB, CLCC1, NELL1, GALNT17, SH2D4B, RHD, MET, ASCL4, AGO4, PRKAB2, RALGPS1, FRMD1, ELP6, PBX1, TNPO1, ZKSCAN2, PPL, SERPINA12, ARHGAP22, CCDC77, RALGAPA1, TGIF2LY, EARS2, TRIM2, LRP6, KBTBD11, ZFR, ZNF521, MEIOB, TET1, LIPG, CDKL2, NLRP14, RIC1, FAM120C, SECISBP2, ASTE1, CDC26, ECPAS, KIF1A, RASGEF1B, POTED, ITGA9, CCT5, GCNT2, BMAL1, AKR1D1, ZBTB25, TSTD2, TLR5, CACNA2D3, NUP205, TCAIM, DTHD1, A4GALT, RASEF, RWDD4, AMOTL1, MRFAP1, PLXNA2, COL17A1, TMOD2, MIB1, TMTC4, CHIC1, NOL9, CMSS1, ARHGAP32, ZNF468, GBP1, DOCK2, VPS13C, RPS6KC1, ZNF615, SNX29, DECR1, MCM8, ZNF644, CTDSPL2, PAK1, CCAR1, ZC3H12B, RBFOX1, CACNA1G, SRR, FAM216A, SMIM10L1, PPTC7, DNAH12, HIPK3, PDGFD, YTHDC1, KIAA0825, DNAH8, TTPAL, NOL12, CHSY3, DLGAP3, TRIM13, DDX11, LANCL3, BPTF, PSME2, CREBBP, PLP1, TMEM63A, TBC1D8B, LIPJ, ABL2, COL22A1, SLC1A2, SNX13, PITRM1, PDK3, FHL5, IFT57, SESN1, KIAA0319, EMC2, CYFIP1, OPN1MW, P2RX7, ZBTB1, BICRAL, KIF21B, ZNF800, RAB9A, HNRNPU, DDHD1, ADGRB3, TGIF2LX, TGFB2, GABRA2, SIM1, PNPLA8, GPR12, PRUNE2, ALB, EDEM3, ZNF736, NPTN, KLHL25, TADA1, PPM1L, TNFSF15, APOOL, MMP16, ZCCHC7, EIF4EBP2, ALDH8A1, RGS18, ZNRD2, TESPA1, SORCS3, IL4R, FSBP, C15orf61, ZNF695, FSTL5, ICOS, FYCO1, TUBGCP5, CEP135, POTEH, DEUP1, STT3B, GP2, MOK, CD1A, TRMO, COQ10A, PIGF, GRIN2B, CDK13, DTWD1, PAQR5, COG5, BRPF3, BAZ1A, RABEP1, DCPS, MEF2A, ZNF845, CT83, HOOK1, PPP1R26, CCDC171, ZNF280D, ZNF445, LRFN5, TXNDC8, SERPINA5, ZDHHC23, CDH8, SIMC1, IREB2, GPSM2, DHRS7, GPR61, ARMC9, WWP1, RNF112, MSH4, TIMCC, PHAX, MYH10, ECHDC1, EPRS1, CRB1, CCDC141, ZFY, PUDP, FCN2, HMCN2, PDZRN3, KPTN, KREMEN1, SCN1B, DDHD2, PLEKHG4B, ID4, TBC1D9, CNTRL, JCAD, CPXM2, SPATA31E1, MPHOSPH8, SRSF7, LRRFIP1, ZFTA, SLC8A3, DHX33, DHX36, SLCO1C1, SMYD2, CUX1, CCNY, CNOT8, FKBP14, HDAC9, IHO1, ERAP2, TRPM8, CD5L, GART, PPP2R2D, TMPRSS5, PLA2G4F, MSI2, PXDNL, NEK10, COPS4, SLC27A5, TCP11L1, ARNT, LMCD1, ERG, ALPK2, DAPP1, TMEM94, TNIK, ZNF337, ZNF397, ESR1, OSBPL3, FCGR3A, ANKRD18A, BEND4, ZSCAN12, BLTP3B, RPP38, TAGAP, CHST9, PKN2, TFEC, SEMA3E, ZNF518B, PDCL2, KNTC1, C10orf67, HAS1, RRAGC, P2RX4, NCMAP, SEC23A, PXK, GDI2, STXBP6, NOL6, PARP14, SCN2A, TREM2, DR1, SH3GL3, C6, BCAR1, TTC6, PRKN, TIGIT, GBP7, TCHHL1, UBXN10, TERB1, KIAA2013, ENPP6, DNAJB14, SLC6A3, GJA3, AFDN, CD38, YLPM1, POTEM, BLNK, CHM, CLDN23, LETM2, MED13L, CKAP2, HMCN1, GTF2F2, SCAF8, KPNA7, ANTXR2, CNKSR2, TPP1, HMGB1, ZNF831, ESF1, LOC102724200, ST3GAL5, CDC5L, FGF10, PRKX, POU2F2, KCNT2, GOLGA6L10, VWF, C1orf74, AKR1C2, MMAA, CCM2, PRKACB, ETV6, BLTP1, SHOX2, TRMT13, DENND2C, BMPR2, MTERF4, SYT9, SCML1, TNFRSF19, PHACTR2, CEP290, CACYBP, EIF2AK2, EMSY, PDE10A, PCDHB5, PSMB1, PCDH20, RASAL2, DPP8, C5orf24, CLDN12, GLP2R, NLRP13, SAMD9L, HSD17B13, ZNF177, COG6, GPR26, RASL11A, ZFP90, EIF2A, TFAP4, JRK, IRAK3, RDM1, ZFP92, MAP3K19, WNK2, DMXL1, G3BP1, FANCM, PGS1, ULK3, SRGAP2, POTEG, SYNJ1, AP4E1, ZNF704, MTUS2, AKNA, PNPLA1, DAP, BTBD10, RECK, CD200, CNP, EPB41L4A, RRM1, RBMS3, AASDHPPT, DYNC2LI1, ZNF646, PCNX2, TSKU, NKRF, DMRT2, UNC80, DNHD1, CHRNA6, NXF1, WDR7, BPNT2, MAX, TAX1BP1, PEDS1, NHSL1, GTPBP10, SREK1, RARS2, RANBP17, GARRE1, NOL8, CECR2, MIA2, NR6A1, LILRB4, INSIG2, MITF, MSH6, RC3H1, FZD4, SLC8A1, DESI2, TMEM268, AP3B1, NAPEPLD, OPCML, DOCK8, EIF5, AGAP1, SEMA3D, ARHGEF40, POTEB3, ACVR1C, KIAA1549, ZNF350, KCNK3, JAZF1, IKZF5, ANKH, PPP6R3, OXNAD1, ARHGAP5, POTEB2, EFHB, PTCHD4, KCNK9, INPP4A, KLF14, TDRD6, TEKT5, TP53, TMEM273, GSKIP, OSBPL8, SEPTIN11, RSF1, GLRA3, SLC17A9, ARL13B, SLC26A2, KCNJ3, CISD2, TMED8, SPIDR, DENND4A, MAP3K8, SNX21, SETD9, TBXA2R, IGSF10, MAST2, YPEL2, PLK2, ADGRE2, HEXD, WDR27, FAM186A, TBX3, ZMYM4, WIPF3, NPAT, IDI1, GDAP2, HMBOX1, CFAP44, PUS10, COL14A1, SLCO1A2, ZNF317, LOC100288966, RGSL1, TRIP11, LOC102723502, THG1L, CCDC136, CLHC1, PCDH11X, PPM1K, ITGA8, ULK4, TIMP1, RDX, BTG2, SPMIP8, ARID4A, HECTD1, ADAMTS5, VCPKMT, DPY19L1, CTSC, B3GALNT2, RAD54B, VAPA, CRYBG3, WDR17, ETV1, ZNF300, POTEJ, TMEM255A, FBXL5, ICAM3, SMC2, USP53, USP29, TP63, LARP1B, DDX60L, OR6F1, FAT2, ANKRD44, MDC1, NHLH2, RASL12, CEP104, ITGB8, SEPTIN3, GUCY1A2, RASA1, HMGXB3, LRP12, RAB40A, DLD, NME1, DAB2, DENND1B, ZKSCAN1, N4BP3, LSAMP, WAC, BMPER, FCRL4, AKR1C1, SPTSSA, DLG2, ULK2, TRAFD1, BNIP5, SZT2, KIAA1210, SLC38A1, DACH1, IFT25, VRK1, GREB1L, ASB13, CPNE4, SCFD2, ABCC2, GRID2, EYS, ZNF784, ZFAND5, PRAMEF15, TRIM36, FSD1L, CACNB4, PRICKLE2, STK3, PEAK1, GPR21, MGMT, IFI44, SLC2A12, IQCH, PNP, PNRC2, PSMA3, MAT2B, TNK1, SEC62, RAB30, TTC7B, GINS1, ZIC3, ABCB9, FDPS, RNF144A, KLHL27, KCTD15, PHOSPHO2, KRTAP4-6, FAT1, LEF1, TRIM51, HIPK1, FMO3, HCFC2, OSGEPL1, C1orf141, WASHC4, TACR1, CDC50B, NUS1, TTN, KCNA1, RCAN3, PCED1B, TMEM243, ROM1, C11orf65, PRP4K, DCAF10, ZMYND11, HIVEP3, SPDL1, ADTRP, TERF2IP, MAST4, PPP2R2A, SASH1, PUM1, ZDHHC21, GPBP1L1, CD302, GBP3, RBM28, PCDH11Y, MRPL16, SPATA31D4, CEMIP2, TLR6, INTU, CD164, TIFA, TCF19, TBC1D31, EGFR, TCOF1, ILF3, NKAPL, CEP120, RPS6KA6, XPO1, SOX5, EID3, PPM1E, CCDC191, PRPF38B, CDK5RAP2, CHD1, SCGB1D4, GLIPR1, OGFRL1, MERTK, TRIM44, AFG2A, SPART, NRL, KCNMA1, GRIK1, SRSF1, KRT26, NLRC3, SPO11, PDCD6IP, PAG1, PLCL2, CORO2B, ZFYVE9, DDX21, EOGT, ALDOB, GPRC5B, RIC8B, HMG20A, FBXL20, HNRNPL, CKAP2L, MYH8, PTK2, RIMS2, DCN, SNX19, U2SURP, UBXN7, EPS8, FAM185A, TUBGCP3, ASXL3, BLVRA, OLFML2A, NMD3, FBXL22, SACK1B, LIN54, BAHD1, DHX9, ALG9, ANGEL2, DGKB, TNFSF4, GSPT1, GTF2IRD2B, LYST, DSP, RAPH1, PSMF1, GPD2, ADGRL3, CCDC88A, FBXW2, ZBTB8A, SLC3A2, BTN2A1, ZNF334, ANKRD34A, SMAP1, NR4A3, ONECUT2, NFIB, ELK4, SH3KBP1, SKAP2, EGFLAM, SHCBP1, DDX4, GMDS, SLC17A6, CTC1, PLEKHA3, ACTR3B, CTNNA3, STEAP2, KRT35, RBM7, CLN5, DDAH1, ATG14, NPR3, ZNF506, SLITRK6, TUSC3, CLSTN2, ANKRD13C, ABCC11, CREM, TMEM33, UNC45B, USH2A, ENDOU, ZNF37A, SDC2, THBS1, PZP, ZFYVE26, DAAM1, PCSK5, PDE6C, CLEC2A, TXK, PARK7, UBA6, POTEA, SEMA3G, CST6, ANKRD50, VMP1, ARMC2, GCNA, AK4, ZNF283, ARHGEF35, CERS6, ANXA13, MRTO4, LRRC66, NAF1, SLC5A3, HUNK, PLEKHG7, MAP3K2, PPP2R5E, DCAF17, FOXRED1, SENP1, SDR42E1, PRMT9, SAMD5, AIM2, MMP10, ZNF808, OPN1LW, DCHS2, NINL, KDR, ATP8A2, CGN, SOX12, C1RL, PHYKPL, SSTR2, ZBTB41, SLC25A36, SPTLC2, ZNF320, APOC2, PIGA, COL10A1, GUCD1, ZNF438, MMUT, MTR, TM9SF3, ALKBH8, TAS2R7, EPHB2, UCK2, TBC1D15, HAPSTR1, NLRP1, THSD7A, PLSCR2, NKAIN1, SPATS2L, CALHM3, POTEI, N4BP2, STXBP5L, ZNF597, RFFL, RALGAPA2, ZC3HAV1, RNASEL, SLC16A9, CFAP58, LYRM4, CCDC187, CDKL4, C7orf33, ALLC, LOC102724813, PAPOLG, MAPK13, SPPL2B, SLC35E1, RAPGEF5, GULP1, REL, ANOS1, BFAR, VAC14, MCM9, MAMDC2, TTC14, SH3BGRL, RALYL, GFM1, ARID3C, ZNF254, COLGALT2, PHKA2, ANAPC4, PDE5A, TULP3, KALRN, ATP7A, SSR1, LPIN1, DCLK1, ZNF385B, TRPS1, NLGN2, PROX2, MED23, AUH, GSN, MARCKS, PIKFYVE, BEND2, FRMPD4, AGPS, CTCF, KLF12, ZNF727, PHIP, PRR5L, POTEF, MYL10, HSPA4L, DIPK2A, ZFC3H1, CPNE8, ZNF462, FAXC, PI15, DYM, PDK1, PRKAG3, TPM4, ZNF81, FBXO28, FGGY, SLCO6A1, CRYBA1, RRM2, UBTFL1, P2RY2, MCAM, LGALS12, HTT, RELN, PDE11A, GYS1, ADD2, TRIM49C, ABRAXAS2, LIMK2, CNIH4, PSG9, ASPM, PSKH2, FAM204A, HOXB7, ATP9A, AGTR2, LVRN, FNBP1L, G3BP2, PRG4, EPHX3, TIAM1, CDC42EP3, SSTR1, SORT1, RINT1, PSME4, SLC45A3, GABPA, HYCC1, SLC16A6, ITGB3BP, KIAA1328, GPR85, NCALD, ZNF461, ZFAND6, CAPNS2, MAPK1IP1L, AAK1, RTL3, ADA2, TK2, KCNG3, FER, EXOC3L4, PPFIA2, PDS5B, RHBDD1, ATL2, ITK, FBN2, TAB3, RTN4, PABIR3, ZNF185, LRGUK, RBPJ, PPIE, PIGL, PLXNC1, C1orf174, SERPINA10, MLF1, GAP43, MYO15B, PGAP1, MROH1, TRIM49D1, METTL21A, VPS4B, TRIM49, NCOA4, RBBP6, CCL20, GYG1, FBXO30, CC2D2B, ZNF585A, GORAB, UBE4A, GPR78, ARHGEF4, GPX8, SYT15, TRPM7, EBF1, SLC6A5, UNC5C, SAMD9, ILDR1, SLC38A2, PAH, EGR2, USP54, TOP2A, ZNF426, ZNF28, MYO3B, ADAM28, OPN5, COG4, KRT2, PDCD4, ENTPD1, GABRA4, CRYZ, MYO1H, DDX1, PELI2, UBE2V1, WNK3, RAB41, STARD4, NEGR1, SLC6A1, TASP1, OSBPL10, PTGFR

Column: fmicb-13-944361.nxml--Gene_name
Caption: expressed proteins. A Venn diagram showed an overlap with 21 genes (Figure 3E and **Table 2**)  Protein expressions of predicted target genes were upregulated or downregulated after the transfection of sRNA71 mimicsADPGKAK4DHX9DSTNAA50SENP1TAF2TMEM189ULK3AFDNALG9DHX29FAHPNPLA8PPP2R1BPRKACBRDXSSR1TPP1TP53VDAC2
Genes (21): PPP2R1B, PNPLA8, DHX29, AK4, PEDS1, AFDN, PRKACB, TAF2, VDAC2, TP53, NAA50, SSR1, ADPGK, ULK3, RDX, SENP1, FAH, DST, ALG9, TPP1, DHX9
